Paper: PMC10491309
Source: Rummagene, which extracts columns of genes from supplementary tables. Genes are given as human symbols even where the study used another organism, and not in the table's order.

Column: media-3.xlsx-p38_JNK_targets_upregulated-p38_or_JNK_target_genes_upregulated_in_WT_and_2-5A_treated_cells; media-3.xlsx-IFN-related_genes_upregulated-IFN-related_genes_upregulated_in_WT_and_poly_I_C_treated_cells
Caption: 3.0 84 that were based on Gene References Into Function (GeneRIFs, JNK, p38 datasets, **Table S3**)
Genes (54): ADM, ADRB2, ARID5B, ATF3, BBC3, BCL2L11, CCL20, CCN1, CCN2, CXCL1, CXCL8, DUSP1, DUSP10, DUSP16, DYRK1B, EDN1, EGR1, EP300, FASN, FOS, FOXO3, GADD45A, GADD45B, GATA3, GDF15, HBEGF, IGF1R, IL11, IL6, JUN, LAG3, MAFA, MAP3K8, MCL1, MUC5AC, MUC5B, MYC, NFAT5, NFKBIA, PKD1, PLK3, POU2F1, PPM1D, PRKCD, PTGER4, RHOB, SLC9A1, SMAD7, SNAI1, SOCS1, SOCS3, SOX9, TXNIP, ZFP36

Column: media-3.xlsx-complete_list_JNK_p38-JNK_p38_combined_list_from_Harmonizome
Caption: 3.0 84 that were based on Gene References Into Function (GeneRIFs, JNK, p38 datasets, **Table S3**)
Genes (660): ABCA1, ABCB1, ABL1, ACACB, ACKR3, ACSL4, ADAM15, ADAM17, ADCYAP1, ADIPOQ, ADIPOR1, ADM, ADORA3, ADRA1A, ADRA1B, ADRA2A, ADRA2B, ADRA2C, ADRB2, AGER, AGO2, AGT, AGTR1, AGTR2, AIF1, AIMP1, AIMP2, AKAP13, AKT1, AKT2, ALOX12, ALOX15, ALOX5, ANGPT1, ANGPT2, ANXA1, APEX1, APLN, APLNR, APOA1, APOBEC3G, APOH, APP, APPL1, AQP3, AREG, ARHGAP1, ARHGEF2, ARID5B, ARPC5, ARRB1, ARRB2, ATF1, ATF2, ATF3, ATF4, ATF6, ATM, ATP6V0C, ATR, AXIN1, BAD, BAX, BBC3, BCL2, BCL2L1, BCL2L11, BCR, BECN1, BIRC3, BIRC5, BMP2, BMP4, BMP6, BMPR1B, BRAF, BSG, C1QBP, C3, C5, CA12, CALD1, CAMP, CAPN2, CARD8, CASP1, CASP2, CASP3, CASP8, CASR, CAV1, CCAR1, CCDC134, CCL17, CCL2, CCL20, CCL22, CCL27, CCL5, CCN1, CCN2, CCN3, CCN4, CCNB1, CCND1, CCND2, CCR1, CCR2, CCR5, CCR7, CD14, CD209, CD244, CD38, CD40, CD40LG, CD44, CD63, CD86, CD93, CDC20, CDC25B, CDC42, CDC7, CDH1, CDH13, CDH5, CDK4, CDK5RAP3, CDKN1A, CDKN1C, CDKN2A, CEBPA, CEBPB, CEBPG, CENPW, CERS5, CFLAR, CFTR, CHEK1, CHEK2, CHFR, CHGA, CHRNA3, CHTF18, CHTF8, CLDN7, CLEC2D, CMA1, CNR1, CNR2, CNTROB, COP1, CREB1, CREG1, CRP, CRTC1, CSF2, CSF3, CSK, CSNK2A1, CTSB, CTSK, CX3CL1, CXCL1, CXCL12, CXCL14, CXCL8, CXCR1, CXCR2, CXCR4, CYBB, CYCS, CYP2B6, DCTN1, DDB2, DDR1, DDR2, DEFB103A, DEFB4A, DIABLO, DLG1, DMP1, DNAH11, DNAJC3, DSCC1, DUSP1, DUSP10, DUSP16, DUSP23, DUSP26, DYRK1B, E2F1, EDN1, EEA1, EGF, EGFR, EGR1, EHF, EIF1AX, EIF2AK2, EIF4EBP1, ELANE, ELAVL1, ENPP2, EP300, EPS15, ERBB2, ERCC1, ERP29, ESR2, ETS1, ETV1, ETV6, EXOC4, F11R, F2RL1, F3, FAS, FASLG, FASN, FCER2, FDPS, FGF2, FGF7, FLNA, FLOT1, FLOT2, FLT4, FN1, FOS, FOXO1, FOXO3, FPR2, GADD45A, GADD45B, GADD45G, GATA1, GATA3, GC, GCK, GCLM, GDF15, GDF2, GFAP, GH1, GIP, GJA1, GNAQ, GNB1, GNGT1, GPC6, GRAP2, GRB2, GRK2, GRPR, GSK3B, GSN, GSTA1, GSTP1, H2AX, HAS2, HBB, HBEGF, HBG1, HBP1, HCK, HCRTR1, HCRTR2, HDAC6, HGF, HIF1A, HMGB1, HMOX1, HNRNPA1, HNRNPD, HRAS, HRH1, HRH4, HSD11B1, HSD3B1, HSD3B2, HSF4, HSPA8, HSPB1, HSPB2, HTATIP2, HTR3A, HTRA2, ICAM1, ICAM3, IDO1, IFNAR1, IFNB1, IFNG, IFNL2, IGF1, IGF1R, IGF2, IGFBP4, IGFBP6, IKBKB, IKBKG, IL10, IL11, IL12B, IL13, IL17A, IL17RA, IL17RD, IL18, IL1A, IL1B, IL2, IL20, IL22, IL23A, IL24, IL25, IL27, IL32, IL4, IL6, IL6ST, ING4, INHBA, IRAK1, IRAK3, IRF3, ITGA2, ITGA4, ITGA5, ITGAM, ITGAV, ITGB1, ITGB2, ITGB3, ITGB6, ITGB8, ITPR1, IVL, JAK2, JUN, KAT2B, KAT5, KCNB1, KDR, KISS1, KLK1, KNG1, KRAS, KRT8, LAG3, LAIR1, LAX1, LBP, LEP, LGALS1, LGALS3BP, LGALS7, LMNB1, LRP1, MAFA, MAP2K1, MAP2K2, MAP2K3, MAP2K4, MAP2K6, MAP2K7, MAP3K10, MAP3K11, MAP3K20, MAP3K4, MAP3K5, MAP3K7, MAP3K8, MAPK1, MAPK11, MAPK12, MAPK13, MAPK14, MAPK3, MAPK8, MAPKAPK2, MAPKAPK5, MC1R, MCL1, MDM2, MEF2A, MEF2C, MEFV, MET, MIF, MITF, MMP1, MMP13, MMP14, MMP2, MMP3, MMP9, MSH2, MST1, MSTN, MTDH, MTOR, MUC2, MUC4, MUC5AC, MUC5B, MYB, MYC, MYD88, MYL1, MYLK, MYOC, NAMPT, NCK1, NCOA2, NDRG2, NET1, NFAT5, NFATC1, NFE2L2, NFKB1, NFKBIA, NGFR, NKX2-1, NOS2, NOS3, NOTCH3, NOX1, NOX4, NQO1, NR1I2, NR1I3, NR2C2, NR3C1, NTS, NUDC, OCLN, ODC1, OPRK1, OSM, P2RX7, P2RY2, P2RY6, PAK1, PAK2, PARG, PBK, PDCD1, PDX1, PDZK1IP1, PELI3, PF4, PF4V1, PHLPP1, PHLPP2, PIGR, PIK3CA, PIK3CG, PIK3R1, PKD1, PKN1, PLA2G4A, PLA2G6, PLA2G7, PLAT, PLAU, PLAUR, PLCG2, PLD1, PLD2, PLG, PLK1, PLK3, PML, PNPLA8, POU1F1, POU2F1, POU5F1, PPARG, PPARGC1A, PPM1B, PPM1D, PPP1CA, PPP1R14A, PPP2CA, PRDX1, PRDX6, PRKAA1, PRKAB1, PRKACA, PRKCA, PRKCB, PRKCD, PRKCE, PRKCH, PRKCZ, PRKD1, PRKD2, PRKD3, PRMT1, PSEN2, PSMD1, PSMD10, PTAFR, PTEN, PTGER2, PTGER4, PTGIS, PTGS2, PTK2, PTK2B, PTN, PTPN11, RAB7A, RAC1, RAF1, RAP1A, RAPGEF3, RAPGEF4, RASEF, RASSF1, RB1, RBPJ, RECK, RELA, REN, RETN, REXO1, RHOA, RHOB, RHOC, RIGI, RIPK1, RIT1, RIT2, ROCK1, ROCK2, RPS19, RPS6KA5, RPS6KB1, RUNX2, S100A11, S100A12, S100A4, S100A6, S100A8, S100A9, S1PR2, SAA1, SCARB1, SCNN1A, SELE, SELENON, SELL, SEMA3A, SERPINC1, SERPINE1, SFPQ, SIRT1, SLC16A1, SLC2A4, SLC6A2, SLC6A4, SLC9A1, SMAD1, SMAD2, SMAD3, SMAD4, SMAD5, SMAD7, SMN1, SMN2, SMPD1, SMPD2, SMPD3, SNAI1, SOCS1, SOCS3, SOD1, SOS1, SOX9, SP1, SP3, SPAG9, SPHK1, SPI1, SPP1, SRC, SREBF1, SRP72, SST, STAT1, STAT3, STAT6, STK3, SUB1, SUMO2, SUMO3, SYK, TAB1, TAOK1, TAOK2, TERT, TGFB1, TGFB2, TGFBR1, THBS1, TIMP1, TIMP2, TJP1, TLR2, TLR3, TLR4, TLR5, TNC, TNF, TNFRSF10A, TNFRSF10B, TNFRSF11A, TNFRSF11B, TNFRSF1A, TNFRSF8, TNFRSF9, TNFSF10, TNFSF11, TNFSF13B, TNFSF9, TNS1, TP53, TP63, TP73, TRAF2, TRAF6, TRIO, TRPM7, TSLP, TXNIP, TYR, UCP2, ULBP2, UTS2, VCAM1, VCAN, VCL, VDR, VEGFA, VEGFC, VTN, VWF, WNT4, WNT5A, XIAP, YWHAE, YWHAZ, ZAP70, ZFP36, ZNHIT1

Column: media-3.xlsx-complete_list_IFN-full_Hallmark_dataset_Interferon_gamma
Caption: 3.0 84 that were based on Gene References Into Function (GeneRIFs, JNK, p38 datasets, **Table S3**)
Genes (97): ADAR, B2M, BATF2, BST2, C1S, CASP1, CASP8, CCRL2, CD47, CD74, CMPK2, CMTR1, CNP, CSF1, CXCL10, CXCL11, DDX60, DHX58, EIF2AK2, ELF1, EPSTI1, GBP2, GBP4, GMPR, HELZ2, HERC6, HLA-C, IFI27, IFI30, IFI35, IFI44, IFI44L, IFIH1, IFIT2, IFIT3, IFITM1, IFITM2, IFITM3, IL15, IL4R, IL7, IRF1, IRF2, IRF7, IRF9, ISG15, ISG20, LAMP3, LAP3, LGALS3BP, LPAR6, LY6E, MOV10, MVB12A, MX1, NCOA7, NMI, NUB1, OAS1, OASL, OGFR, PARP12, PARP14, PARP9, PLSCR1, PNPT1, PROCR, PSMA3, PSMB8, PSMB9, PSME1, PSME2, RIPK2, RNF31, RSAD2, RTP4, SAMD9, SAMD9L, SELL, SLC25A28, SP110, STAT2, TAP1, TDRD7, TENT5A, TMEM140, TRAFD1, TRIM14, TRIM21, TRIM25, TRIM26, TRIM5, TXNIP, UBA7, UBE2L6, USP18, WARS1
